Source: Rummagene, which extracts columns of genes from supplementary tables. Genes are given as human symbols even where the study used another organism, and not in the table's order.

Genes (10): ALCAM, CD200, CD248, CD274, CD34, CD36, ITGB1, MCAM, NGFR, PECAM1
Column: cells-10-00218.nxml--Antigen
Caption: and CD274, and the other CD29, CD31, CD36, CD201, and Stro-1, as indicated in **Table 1**  Antibody panel design for flow cytometryCD248CD200CD166CD146+CD34CD274CD271

Genes (7): ALCAM, CD200, CD248, CD274, CD34, MCAM, NGFR
Column: cells-10-00218.nxml--Panel_A
Caption: and CD274, and the other CD29, CD31, CD36, CD201, and Stro-1, as indicated in **Table 1**  Antibody panel design for flow cytometryCD248CD200CD166CD146+CD34CD274CD271

Paper: PMC7911224
